Paper: PMC7884351
Source: Rummagene, which extracts columns of genes from supplementary tables. Genes are given as human symbols even where the study used another organism, and not in the table's order.

Column: Table_1.docx-1-Genes
Caption: The detail of materials used in this study was summarized in **Supplementary Material, Table S1**  Click here for additional data file
Genes (5): CXCL12, SPP1, ACTB, ANGPT1, VCAM1
